Paper: PMC7169800
Gene lists read by software from the paper's tables and supplementary files (Rummagene). Names were converted to human gene symbols, whatever the organism studied; row order is not kept.

Column: TBED-63-248-s003.docx-0-Codon_from
Genes (10): GUCY2C, SFXN1, TSHZ1, GLS, GGT1, PCYT1A, GCA, AGT, ATM, DOCK11

Column: TBED-63-248-s004.docx-0-Codon_from
Genes (5): GCG, QPCT, GLS, SFXN1, UGT8

Column: TBED-63-248-s004.docx-0-Codon_to
Genes (6): SFXN1, QPCT, GGCT, TGM2, GUCY2C, GGT1
